Paper: PMC10658597
Source: Rummagene, which extracts columns of genes from supplementary tables. Genes are given as human symbols even where the study used another organism, and not in the table's order.

Column: JVIM-37-2410-s001.xlsx-Supp_Table_1-Unnamed_2
Caption: 127 patients with diagnoses across 26 cancer types (both solid tumors and liquid; Table **S1**)  Table S1. Mutation data arranged in alphabetical order by gene for 127 dogs included in clinical outcome analysis. Table S2. Other therapies received by 127 dogs included in clinical outcome analysis  Click here for additional data file
Genes (88): ABCB1, ALK, APC, ARAF, ARID1A, ASXL1, ATM, ATR, ATRX, BAP1, BRAF, BRCA1, BRCA2, CCND1, CCND2, CCND3, CCNE1, CDK12, CDK4, CDK6, CHEK2, CRKL, CTNNB1, DDR2, DNMT3A, EGFR, ERBB2, ERRFI1, FANCA, FANCC, FANCG, FANCL, FBXW7, FGF3, FGFR1, FGFR2, FLCN, IKZF1, KDR, KIT, KMT2D, KRAS, MAP2K1, MAPK1, MDM2, MDM4, MEN1, MET, MLH1, MSH2, MSH3, MSH6, MTAP, MTOR, MYC, MYCN, MYD88, NF1, NF2, NOTCH1, NRAS, PALB2, PDGFRA, PIK3CA, PMS2, POLD1, POLE, PTCH1, PTEN, PTPN11, RAF1, RB1, REL, RICTOR, RUNX1, SDHB, SETD2, SMAD4, SMARCA4, SMARCB1, SMO, STK11, TP53, TRAF3, TSC1, TSC2, VEGFA, VHL
